Source: Rummagene, which extracts columns of genes from supplementary tables. Genes are given as human symbols even where the study used another organism, and not in the table's order.

Genes (22): DNM2, DCTN1, NEFL, RETREG1, DST, WNK1, KIF1A, FIG4, TRPV4, CCT5, TECPR2, VCP, SH3TC2, VAPB, LRSAM1, PMP22, BSCL2, NDRG1, MFN2, GDAP1, LITAF, HSPB8
Column: fnmol-10-00143.nxml--IPN-associated_gene

Paper: PMC5425483
